Gene lists read by software from the paper's tables and supplementary files (Rummagene). Names were converted to human gene symbols, whatever the organism studied; row order is not kept.

Genes (8): CALM2, HRH3, EGR1, HRH2, HRH4, DRD5, ICAM1, HRH1
Column: jcm-10-04872.nxml--Proteins
Caption: assessed in the serum of EC patients and in the control group with ELISA (**Table 2**)  Expression profile of biogenic amine-related proteins in serum in the study and in the control groups (p < 0.05)CCALM2DRD5EGR1ICAM1HRH1HRH2HRH3HRH4

Paper: PMC8584663
